Gene lists read by software from the paper's tables and supplementary files (Rummagene). Names were converted to human gene symbols, whatever the organism studied; row order is not kept.

Genes (198): BRD4 TAF1B SRSF10 PSMD7 RTEL1 UFC1 RCC1 SRSF11 GTF2IRD2 PPP1R10 POLR2E GAPDH LSM3 SLC35A1 PCNA ZNHIT2 DCPS TSC1 DDX6 SMG1 CENPH ASH2L GNE PLK4 ZNG1F PAXBP1 ARID1A ITPK1 RPL7L1 BAP1 TAF12 PPP6C PPCDC CMTR1 CCNQ CCT7 CDK7 RBM25 RNMT PUF60 EPC2 RPS13 TBCB ACLY GEMIN4 RPS26 NPHP1 YTHDF2 TTC14 DCTN5 TSC2 PSMG4 SAMD4B NSMCE4A NPAT RPLP1 MAGOH UBE2D3 RBBP4 PSMA1 TIPRL EMC1 DENR MED25 DIS3 GRWD1 EP400 UROD EED NELFCD LSM5 NCBP2 PSMG3 DBR1 ARMC7 NUDCD1 MCTS1 TTC27 PHF5A POT1 DYNLL1 PPCS DOHH CCT6A AQR RBM10 AHCY EXOSC2 RACK1 SMARCB1 MED16 HNRNPU DEPDC5 CCT2 ANKRD20A1 DDX23 CPSF6 TONSL PPIL2 TRA2B TXNL4A UFL1 XRN1 TAF6 KANSL3 SETDB1 DHX8 FOXD4L5 CCT5 CMIP SF3A2 TRRAP EFTUD2 FEN1 MED24 TXNL4B DHX35 UPF1 XRCC6 CHAF1B UBA5 BRD8 GEMIN5 HNRNPK SOD1 SNUPN ZCRB1 DALRD3 MRPL43 NCBP1 CDK9 PSMC6 CCNC SMG5 WDR82 SMG7 PSMC1 ING3 SPATA31A3 PPP4C INIP SUZ12 SSU72 TELO2 SETD1A SUGP1 GEMIN6 CTPS1 RPSA2 PTBP1 NMNAT1 RNF5 PTPA BRF2 LSM10 DPY30 SMG6 ACTL6A LSM11 YEATS4 SCAF4 XRN2 PAICS INTS11 RPLP0 RBBP5 RAD51 MTOR NELFB UBA52 DHPS ENY2 TRNT1 CCT8 CDC16 DMAP1 EIF2S2 RPP21 SNRPD1 TTI1 RMI1 HNRNPA3 RUVBL2 NARS1 MACO1 USP39 ATP6V1D BOD1L1 PSMA2 RUVBL1 DCP1A INTS3 CSE1L RPS25 CNOT9 MRGBP KCTD5 COASY
Column: media-1.xlsx-Significant_Genes-Symbol

Genes (7): RTEL1 CDC16 UFL1 KCTD5 PHF5A PPIL2 RNF5
Column: media-1.xlsx-Sig_E3-X_GeneID; media-1.xlsx-Sig_E3-Symbol

Genes (8): CCT5 TSC1 CCT8 RUVBL1 CCT2 CCT6A CCT7 RUVBL2
Column: media-1.xlsx-Sig_Chaperones-X_GeneID; media-1.xlsx-Sig_Chaperones-Symbol

Genes (19): DCPS NCBP1 XRN2 HNRNPU CNOT9 RBM10 LSM5 DIS3 YTHDF2 UPF1 SMG5 NCBP2 SMG7 MAGOH XRN1 EXOSC2 SMG1 SAMD4B SMG6
Column: media-1.xlsx-Sig_mRNA_Decay-X_GeneID; media-1.xlsx-Sig_mRNA_Decay-Symbol

Genes (1843): STS RNF141 ZFTRAF1 DCAF5 KEAP1 FGFR3 RRAGD ADRM1 MKRN2 AUP1 KBTBD4 TMEM9 ATP6V1D WDFY3 ZBTB32 GAA MAP1LC3A KCNC2 FBXL17 KCTD17 LAMTOR3 PNCK CXCR4 LAMP3 KDM5B KCTD18 PON2 PIK3R4 ENC1 RRAGC TMEM129 GPR137B HYAL3 FLOT2 RAF1 RAB9A PRKCD EVA1A UBE3B UBOX5 MFSD1 PRSS16 SLC26A11 AP1S2 ANAPC2 ATP13A2 RNF113B PSMB9 MMP13 SLC15A1 RNF39 MDM4 TRAF3IP2 FBXO31 ABCB9 LAMTOR2 FBXO46 ZBTB9 NHLRC1 UBA52 JADE2 ZBTB24 UBR2 KLHL40 INTS12 OR8B8 CISH TRIM35 FBXO44 SIAE ULK1 CAPN2 MYSM1 CBLC ZBED1 BABAM2 SZT2 LRR1 ASB13 TRIM13 TRIM37 BAX RNF14 PINK1 PSMD1 RNF10 SMURF1 FBXL18 USP9X FBXO22 CLU FNIP2 HECTD3 TRIM39 CDC27 CDKN2A RNASE6 SLC12A4 DCST1 TRIM73 SPACA3 DNAJC6 KIF15 BAG3 MPND TNIP3 TRIM6-TRIM34 RNF151 TRIM77 TMUB1 AMBRA1 USP17L17 ANKRD13A LHCGR FBXW7 DTX4 ATF6 UBE2M NAGLU RNF222 TRIM54 ERO1A USP49 TRIM56 MYH1 TRIM71 GM2A NPLOC4 STX17 PEX12 DPF2 USP53 PEA15 CLN5 PRCP KLHL38 DNAJB9 CCL2 GABARAP ERN1 ATG4B PSMA3 BLTP3A POLH UBE2N SQSTM1 ZNF592 PRICKLE2 RAMP3 CCL20 ZBTB39 MEX3A PSAPL1 PAN2 USP1 DNASE1 ATG9B FBXW12 GDAP2 KCTD9 SF3B3 REV1 MAP2K7 USP5 RAB7A KLHL21 ZBTB1 PEX14 UCHL3 PHF20L1 MPO MINDY4 RNF213 POLI HEXB CHFR FBXL7 CUEDC2 TNFAIP1 ZFAND5 FBXW10 BAHD1 RAG1 EPDR1 NOAZFP PHF14 YOD1 ZBTB42 SPPL2A ATG4A TYR DNASE2B GGA3 RNF122 BTBD17 DRAM2 FKBP1C TRAF3 GTF2H2 USP31 GTF2H2C PSMB10 DZIP3 RNF40 TOM1L1 ASB15 USP17L5 FBXO30 KCNA5 KCNS1 UBE2L6 AP3B1 PSMB2 PHF12 FBXO36 JOSD1 CDC26 HLA-DQA1 CUL5 BID RAB24 COMMD2 ANKFY1 GABARAPL1 USP45 IDS COPS6 TRIM64C NSD2 TFEB PHF20 LAMP1 PLBD2 COMMD10 COMMD3 SKP1 UBR1 RNF38 COMMD3-BMI1 LDLR AP3M1 WDR59 USP42 NEURL1 NACC1 UBA7 PHF5A ZBTB7A NACC2 KLHL30 CHID1 PRKAA2 ASS1 ARSD USP17L18 COPS5 FBXL4 ZMYND11 UBA5 CTSG LNX1 ARF1 HPS4 DPP4 SORT1 KLHL1 RNFT1 GNB4 MAN2B2 NFE2L2 KCNC1 BCL10 CLTC LRRC41 RRAGB RNF175 TMEM192 BTBD10 MINDY4B USP44 EGF ASB11 SPG11 ZNF547 KCMF1 DCAF12 HLA-DQB1 PSMD13 COMMD1 ZNRF2 EIF2AK3 UFD1 ERCC8 SFTPD SMURF2 ABTB2 BCL2L1 KCNB2 USP24 HYAL1 USP17L21 IL24 TRIM55 AP3D1 STX7 ABTB1 CPQ OBI1 UBE2H FAF1 RNF112 PELI2 FUCA1 VMA22 DTX2 KLHL9 UNK NSF OTUD4 ZBTB4 USP17L15 STARD3 BTBD2 FAU KLHL41 USP2 ALG13 CUL7 UBE4A RNF34 HLA-DPA1 MYO7A IRGM KLHL10 FEM1A TRIM6 FOXO1 EIF2AK2 KCNG1 TSPAN1 ZBTB18 USP37 UBE2D1 TRIM47 TMEM97 SUMF1 MARCHF1 MBTPS2 BTBD9 SAR1A ANXA11 RPS27A HLA-DMA CD68 USP17L19 VMP1 CD63 WWP1 DCUN1D4 WDR24 RAB2A LPXN UVRAG PEBP4 CTSB GNB1 PSMD11 RNF149 MARCHF7 RFWD3 PSEN2 FBXW11 CD300C KCTD16 ZNRF3 PPT1 KLHL11 BTBD7 CD164 RNF133 TRIP12 GMCL1 PRKAR1A CHMP3 NAAA KLHL22 USP17L20 UBLCP1 EIF4EBP1 USP30 RNF11 UFC1 FBXO11 LGALS3BP ERBB2 KBTBD6 NEDD4 CHD5 ANAPC1 G2E3 BCL2 PML LRBA MAEA HPS1 SLC11A2 SH3RF3 FBXL6 NCKAP1 GPLD1 IL4I1 PRICKLE3 CAT POMP UBE2QL1 AP3S1 SLC2A13 FBXO10 IFITM3 IGF2R ZBTB21 AP4M1 SNRK APOL1 VPS28 UNC93B1 ZBTB38 NPPA TRIM21 RNF31 CAPNS1 HAUS7 ATP6V0C ASB5 DCAF6 KLHL28 PLD3 SLX4 PDZRN4 HACE1 ZFAND6 USP29 ABRAXAS2 KCTD8 SYT7 SHARPIN RNF146 MUC6 MYLIP ZBTB12 RNF26 NAGPA HLA-DOA SGSH PHF23 TRIM61 NPC1 SRGN MYC RING1 TRIM8 VPS4B TRIML1 LGMN ASB1 MARCHF8 FBXL2 UBR4 AP1S1 TP53 MAP3K1 RNF214 ZBTB8A UBE2A SERPINA1 ATG2B MINDY1 TXNDC5 BIRC7 IRF2BPL SLC29A3 AZU1 USP36 NPRL2 MFSD12 RNF8 MARCHF4 GZF1 SCAF11 RMC1 MANBA TRIM45 MEAK7 KLHL12 PDZRN3 ANAPC16 SYTL4 KCTD12 KCNA6 DCUN1D1 PIAS3 IFI30 USP9Y GGH WDR11 CCZ1 SAMTOR RNF216 PSMD3 CYLD TRIM60 KCTD2 VPS39 OTULIN SH3RF2 BRSK2 AKT1 MEX3D CBL ATXN3 PRKAA1 HERC2 RFPL4AL1 USP51 SPOP ACP2 MCOLN1 BORCS7 BAZ1A COP1 ATG3 ASB14 ANAPC11 FBXO9 ATP6V1G1 LIPA CD74 PLA2G15 DDIT3 LZTR1 MARCHF10 TRIM46 UBE2J2 NEURL2 ARSB TRIM24 NEMF PSMG4 KDM5C TRIP10 KBTBD13 EEF2 SLC39A4 FBXO27 ATP6V1E1 KRTAP5-9 BNIP3L TRIM49C KCNA10 SH3GLB1 PSMA6 RILP TRIM14 DCAF15 FBXO6 RNF113A PHF19 RNF19A NDFIP1 CDKN1A SLC49A4 PSMC3IP ARMC8 CCZ1B MYH13 WDR45B SGK1 RNF212 TRIM42 FUCA2 UBE2Q1 RAB11A ELANE USP11 ATG10 ANAPC13 AMFR TSC2 TRIM9 GLB1 ZBTB44 RNF13 SH3GL2 RCBTB1 ABTB3 TRIM25 MTMR8 NAF1 ZNF451 PHF3 TRIM16 SYVN1 FBXL5 HDAC6 TRIM26 PRKAB1 MSL2 KCTD7 RLIM GPC3 TP73 UBE2U RAC1 KLHL32 PIP4P2 NDUFA3 ZBTB41 TRIM33 GGA2 KDM1B TRIM27 CASP3 ADA2 ANKRD27 SLC31A1 HLA-DMB MARCHF6 PCGF6 AP1M2 PTK6 AP4B1 HLA-DPB1 TRIM59 PSMD7 BACH1 BRCC3 AREL1 BTBD1 SYTL3 DTX3L ACP3 RMND5A DNASE2 GNS RB1 PEDS1 SLC44A2 TOPORS ZRANB1 ISL1 FASLG ATP6V1A ZFAND4 ANAPC10 PSME3 VPS11 FNBP1 SMPDL3A USP20 CRY1 OTUB1 TMEM175 TNIP1 SIAH2 FOXO3 TNFSF10 POLK FBXL16 UBE2V2 NPRL3 TUSC1 IRF2BP1 ATP6AP1 FANCL PSMA5 USP8 STAM TRIM15 PGAP6 DEPDC5 SPHK2 KCTD14 NAPG DCUN1D2 MARK2 GALNS DCLK1 CCR2 PCYOX1 WSB2 NCSTN DCAF4 TNFAIP3 FBXL14 FBXO39 TRIM22 USP12 ASB9 BRCA1 ITGB4 FADD RNF25 TPCN1 PEX2 PDIA3 SULT1C2 BMI1 ZBTB43 TRIM65 PJA2 RNF150 ASB4 ZBTB22 CFLAR ABCA5 FBXO45 CPSF1 BLOC1S1 ABCA2 PHRF1 NSMCE1 TFE3 ARSA PSMD5 SNAPIN RNF5 KLHL29 PRICKLE1 XIAP TRAF2 HERC6 AP3S2 NBR1 SFTPB DTX3 NFX1 RNF144B CDC34 ULK2 PLD1 UBE2E3 RNF121 VMA21 SGK3 TRIM43 MEX3B KCTD20 CCIN RCHY1 MANF C10orf90 RAD23A PSMB11 JADE3 RHOBTB3 PIAS1 BTRC RNF139 CGRRF1 RNF111 LMTK3 UBFD1 OPTN ATG9A RTEL1 DPF3 BTBD18 VASN PSMA8 GNA11 E4F1 UBE2K KBTBD11 TRIM2 GPR143 JOSD2 HERC5 OTUD7A HERPUD2 STAMBP RELA TMUB2 CAND1 UBE2C ABCC10 WIPI1 TRIM38 RACK1 PIKFYVE ATG13 FYCO1 RAB5C TRIM17 ST13 MTF2 PSMD8 RNF215 OTUD1 ATP6V1H RNF114 ZBTB46 CAMKK2 FBXW9 UFL1 KLHL6 RHBDD1 RPS6KB1 DDI1 HEXA ELOC SPNS1 AP4E1 TRIM50 FBXO24 P4HB FBXO25 ANAPC5 HECW1 VPS36 ZSWIM2 NDFIP2 KBTBD2 KCTD1 MIB2 OSTM1 USP18 AP4S1 UBXN2B RNF223 SNX16 SLC37A3 USP39 TM9SF1 WWP2 ATP6V0A1 RFPL2 RANBP2 DDB2 PSMD12 COL6A1 KLHL26 PLBD1 ANPEP OTULINL OCA2 ZMIZ2 MYCBP2 USPL1 LAMTOR5 RFPL3 CTSE ARL8A CUBN RNF17 ZBTB10 CXXC1 USP50 DCAF11 MKRN3 SLC48A1 USP34 UBE2O ANAPC7 NPC2 KCTD21 ZBTB40 FBXO16 KDM5D PHF8 KCNA2 GABARAPL2 RNASE1 PELP1 STARD3NL GAN ULK3 ATP5F1B CANX USP43 TRIM64B GNAQ UBAP2 CTSL USP46 RNF208 KCND2 PLOD1 DCUN1D5 RC3H1 CTBS MIOS NUP62 LTF PAAF1 UBE2L3 TMEM63A UBXN7 RNF123 KCNG4 ARL8B MLC1 USP40 BARD1 KLHL17 PSMA7 EIF5A PTGDS CUL4B KCNA3 DCAF1 BCL6B ATP6V1F FBXO43 CP FBXW8 CAMK2B KBTBD7 TRPC4AP RAB9B SHPRH CAMK1D CALML3 IDUA RNASE2 UCHL1 TLR7 MCOLN2 TRIM69 LAPTM4A HGSNAT COMMD6 KCNE2 MAP1LC3B HIF1A SLC35F6 NOS1 ADRB2 KICS2 ANKUB1 MAN2B1 FBXL13 USP47 TRIM41 CD1D KAT6A NAPSA RABGEF1 CPVL UBE2G2 OTUD5 IVNS1ABP AGA TRIM5 DDI2 RNF183 CLTCL1 PIP4P1 BAZ2B NAMPT KMT2D FBXL20 RPTOR ELOA KCNE1 TRIM10 KCTD4 FBXO48 VPS8 HECTD1 COMMD4 TRIM72 NUAK2 KCNS3 RNF181 PPIL2 MGRN1 PSEN1 HLA-DRB5 PNPLA7 RNF168 UBE2W PEX10 MEFV SLC66A1 SIK2 IKBKB NUAK1 USP32 VPS35 CHIT1 BRAP ARSG ATP6V0A2 PELI3 WDSUB1 MTOR NSD3 CASP1 DNM2 DLC1 NKX2-3 IBTK KCNA7 AKT2 USP17L29 MAPK8IP1 VPS18 PIK3C3 SAE1 AP1G1 TRIM3 THOC5 JADE1 RNF169 ATG16L2 LITAF PHF1 RMND5B GOPC TRIM62 CTNS ECT2L GNAI2 NAGA USP22 ZBTB49 MARK4 PDGFRB USP21 TNIP2 FEM1C USP38 UBA1 ZBTB34 PF4 SLC2A8 DAPK1 AP1B1 ATXN3L MIB1 FAS HLTF ATG5 WDR45 STUB1 PHF10 SLC36A1 THBS1 ADA AHNAK ZNRF4 DIRAS3 MFSD8 FBXO42 UBQLN2 PCGF5 GLA KDM7A RNF32 KCNG2 KPTN FBXW2 NOSIP PHF13 HERPUD1 ROCK1 GJA1 WSB1 TLR3 COMMD7 STAM2 MLST8 PRDX6 ATP6V1C2 TCAF2 TRIM74 DCAF13 ZBTB37 WDTC1 FBXO15 RNF138 TRIM52 NRG3 GRID2 RNF182 TRIM48 FBXO21 KCTD10 PEDS1-UBE2V1 KCTD3 KBTBD8 RNF43 USP17L2 FSD1L NSFL1C BNIP1 AIRE STK11IP ATG16L1 FBXO38 UBE2T PHF2 RNF7 BTD PLK3 UBA3 UCK2 COMMD5 RAB5A BIN1 RGS19 PSME4 AP1M1 MCOLN3 TMEM127 DCAF16 STK11 WDR48 VHL SMPD4 PSMA2 MUL1 ITFG2 ATP6V0B PSMG3 NLRC4 SIDT2 DOC2A TRAF4 TRAIP HLA-DRB1 SKP2 HSPA5 CRBN CLTB TRIM32 USP7 CAND2 ILRUN ZBTB6 VPS33B MARCHF9 FBXO8 TRIM23 DCAF17 PLB1 GRID1 CUL2 SPSB4 LAPTM4B GPR155 FKBP1B COA7 TBK1 DNAJC5 TPCN2 ECE1 NRG1 ITCH TRIM39-RPP21 KCNRG ANKIB1 RNF19B PHF21B GOT1 FBXO40 CXCR2 HLA-DQB2 ZFPL1 FBXW4 MTMR14 ZFAND3 MDM2 PLK4 KCNV1 ZNF598 KMT2C ASB16 NSD1 RUFY1 UBQLN1 CUL3 BORCS5 KCND1 USP17L13 MNAT1 CCNF UCHL5 CTSK LAMTOR4 NRG2 ACP5 TIAL1 CST3 CLCN5 CTSC ASAH1 LONRF2 FBXO47 RAC3 ASB8 PLEKHF1 ATG4D PPP1R15A UBE4B TMEM74 RNF217 RFFL SOCS3 STK33 TRIM49B BTBD8 GBA1 KCTD13 ATP6V0D1 ARK2C USP26 SLC15A3 NEDD4L RUBCN RNF125 PSMA4 PSMC2 KCTD5 USP25 HDAC1 KCTD15 RBCK1 VAMP8 CLTA CAPN10 UBE3D PPP1R11 KBTBD12 LNX2 ATG12 ZBTB7B CRHBP GNPTG UBE2Z KLHL7 FEM1B VAMP4 AKT3 CALCRL CAPN1 ZFYVE1 ARMC5 SPRTN FBXO3 PELI1 MID2 ATG14 PPT2 CHMP4B PIAS4 ITGA6 BIRC3 USP15 SPSB2 ZBTB45 FZR1 KLHL18 ABRAXAS1 TRIM49 FBXO33 PAX2 ALDOB UBE2S TRIM28 KIF2A KLHL3 C2 PARP1 PSMF1 VAMP7 KIF5B USP19 PHF11 PSMB5 KLHL27 CTSA RHOBTB2 LPL CUL9 TRAF5 UIMC1 UBXN11 UBL4A CTSV SIRT2 ECPAS HLA-DOB AP5Z1 ATP6V1B2 ZBTB48 HSP90AB1 FBXO7 SOCS6 HPSE ADAM8 CHD4 VPS16 CD46 SNAP23 ATG7 KBTBD3 TCIRG1 UBXN1 ATP11C RNF157 IFNG SOCS4 CDCA3 PSMB7 PATZ1 SLC15A4 VGLL2 HECTD4 KCNA1 BFAR DCUN1D3 EIF3H PSME1 CD1E STXBP2 FBXO2 ASB6 TLR9 KLHL42 CBX4 UBR3 USP28 BCL6 CTSO SIK1 RAB40A LRP1 CACUL1 FLCN ANAPC15 MARK3 AP3B2 RNF144A CDC16 USP17L11 CREG1 ARIH2 WRNIP1 EPS15 CNOT4 TRAF7 CAMK1 WIPI2 LGR6 ATIC RNF187 PCGF3 KLHL31 UBE2D3 DTX1 CDKN1B KLHL15 PSMD9 CTSZ CALCOCO2 ZBTB33 ATF4 ANAPC4 FAM20C KLHL5 CTSH HRC TRIM31 RNF44 FBXO41 PRPF19 GAPDH ASB17 CAMK2D RNF41 TOM1 SHKBP1 SPSB1 KCTD6 KCNS2 ZBTB47 HECTD2 GNAI3 MARCHF5 VEGFA PIAS2 EGFR SPSB3 MMD GNB2 RNF180 DRAM1 GPR137 FBXL8 GIMAP5 DCAF10 RNF185 BIRC2 RHEB RNF186 PHF6 TAX1BP1 SLC17A5 PEX3 PSMG1 TP63 ZBTB3 SPHK1 DTL LMBRD1 DPF1 KMT2B UBR5 FBXL19 TNFRSF25 ZBTB26 PJA1 PDC CTSS SOCS1 PSMD4 USP35 MLLT10 BACH2 TCAF1 ZFP91 NEU4 TSG101 USP16 LONRF1 FNIP1 EEA1 KLHL33 RBX1 FBXL15 UHRF2 PSMD14 EIF4G1 PI4K2A PSMB6 UBR7 RNF24 HECW2 RAPSN PHF7 ZMIZ1 HCK CLCN6 TESK2 PSMC3 KCNC3 UBA6 KLHL2 MAP1LC3C UBAC1 SMPD1 CUL1 UBE2Q2 TRAF6 KCNA4 LAMTOR1 NSMCE3 BAP1 ZBTB20 FBXL22 ZBTB17 CX3CL1 LRP2 ASB2 ITPR1 CDC23 GUSB EEF2K TRIM67 ZBTB5 TRIM29 RNF207 HIC1 GGA1 GNPTAB CTRB1 TRIM4 RAB14 KLHL36 ASB18 ENPP1 PRF1 SLC30A2 ZFYVE26 ZBTB2 CALCOCO1 USP3 CAMK2A AP1S3 SGK2 P2RY2 SERINC2 FBXO34 KCTD11 ATP6V1B1 AP1G2 TSPAN8 FBXL3 BIRC5 SCARB1 MYNN VCPIP1 AKTIP SPOPL DPP7 UBE2E2 ZNRF1 FBXO17 PTEN STAMBPL1 RNF135 TMBIM1 PARP11 PSMD2 TRIM36 SCARB2 RNF145 HSPA8 PSMD10 KLHL34 RNF126 UBL5 ATG2A ITGA3 HUWE1 ARNT HIC2 KCNG3 FBXO32 HERC4 SOCS5 CHMP2B ANKRD13B DCAF7 PSMC1 SH3KBP1 FTH1 ATP6V1C1 PSMB8 CST7 KCNF1 ASB7 RHOBTB1 PSMC6 SOCS2 RAB33B CDC20 PSMC5 RDH14 UBE2J1 TRIM51 LNPEP UBAC2 RNF167 FKBP1A RFPL4B UBE2V1 SH3RF1 LAMP2 HERC3 SCPEP1 SCEL KLHL35 RPS6KB2 NDUFC2-KCTD14 NEURL1B RUBCNL TMEM106B VPS41 CBLL2 VCP NFKB1 BTBD16 RCBTB2 PLAA RBBP6 STX8 ITGB1 UBE2D2 UBXN2A OTUD6A SMCR8 TRIM40 SIRT1 RAD18 RNF130 RAMP2 MAPK8 RC3H2 CBLL1 LTN1 ATG4C CTSW HARBI1 KLHL25 BTBD6 MARCHF11 MARCHF2 SIAH1 GRN FBXO5 ENTPD4 USP48 ATP6V0D2 SUPT20H ZNF185 MINDY2 PRTN3 RNASET2 UBTD2 MAPK3 PSMG2 FOS ARIH1 SLC38A9 KCNC4 LONRF3 USP17L10 UBE2F DNAJB1 PRKCQ UBE2B ABCA3 UBE3A PSMB1 MEX3C MINDY3 TMEM92 UBE2R2 NCCRP1 FAM9B GNAI1 UNC13D RNF148 GLMP MKRN1 KLHL13 FLOT1 RNF4 RFPL4A CASP8 EIF3F TRIM11 HR USP14 SEM1 KLHL8 COMMD8 RNF152 CASP4 TRIM63 NEURL4 STK36 RFPL1 SARS2 DNAJC13 HYAL2 VPS33A UNKL ARRB1 ZBTB7C BTBD3 FBXO28 UBA2 PCSK9 BAG1 BRPF1 USP4 NSMCE2 DCLK2 KCNV2 BNIP3 PRPF8 TSC1 NLRC5 MAPK9 RAB40B WDR41 USP13 HLA-DRA HERC1 NAE1 UBE2E1 MID1 NFXL1 USP10 SLC11A1 UBTD1 OTUB2 USP33 PSMB4 MARK1 GC RB1CC1 BRSK1 FBH1 CLCN7 MARCHF3 TAB2 RSPRY1 LMO7 RNF212B TRIML2 KCNB1 ZFYVE19 HLA-DQA2 BAZ1B RNFT2 MON1B AQP2 TP53INP2 ASB10 ATG101 SESN2 BAG6 TRIM7 RNF128 BECN1 CD1B HSPB8 CAMK2G USP54 HGS BIRC6 NAPA LRSAM1 DDB1 TRIM58 FBXO4 ZBTB16 FBXW5 FAN1 RRAGA KDM2A M6PR PSMC4 UBE2G1 ZBTB35 FAF2 RAD23B OIT3 UBAP1 DAGLB ATP6V0A4 RNF170 UEVLD UBE2I RNF224 RNF6 KDM2B NEU1 PLA2G4F MYO18A PRKN KCTD19 AP3M2 RNF20 PCGF1 CAMK1G TRIM34 FGB MYL11 ASB12 ELOB CCNB1IP1 CUL4A TRIM68 OTUD6B ATRX TPP1 KLHL24 ZBTB25 KIAA1586 DEF8 EIF2S1 ZBTB11 BORCS6 RAB1A LAPTM5 RNF166 MAPK1 GALC UBE3C PHF21A BAK1 DCAF8 STX3 RNF103 TTC3 TPR RNF220 RAB40C CCKAR KLHL4 ATP11A TAB3 RNF2 RAB40AL PSMD6 EDEM1 CBLB PSAP USP6 ZC3HC1 CTSF P2RX4 DAPK2 RAB27A CYB561A3 FBXL12 RSF1 KLHL14 SRC PLA2G4E ANK3 OTUD3 ITM2C VAMP3 TULP4 SENP2 ENPEP BRPF3 UBE2D4 ZUP1 PHLDB2 KCND3 COMMD9 UBL3 PSME2 MED8 CTSD KLHL20
Column: media-3.xlsx-Control-X_GeneID
Caption: “sensitized” genetic backgrounds harboring deletions of RNF5, UBE2D3, or both genes together (Figure 3A, **Table S3**)  Table S3: casTLE Analysis of UBAL sublibrary screensSheet 1: casTLE analysis comparing the sgRNA frequencies in the top 5% mNG-F508del positive cells with those in the unsorted populations from two replicate control UBAL screens. Sheet 2: RNF5-KO UBAL screen analysis. Sheet 3: UBE2D3-KO UBAL screen analysis. Sheet 4: RNF5/UBE2D3-KO UBAL screen analysis. Sheet 5: Significant genes identified in control screens (FDR < 1%). Sheet 6: Sig. genes for RNF5-KO. Sheet 7: Sig. genes for UBE2D3-KO. Sheet 8: Sig. genes for RNF5/UBE2D3-KO screens

Genes (1852): SIK1 ZBTB8A BTBD6 CLCN5 HLA-DQB2 KBTBD12 MEX3D SLC12A4 KCNC2 MAN2B2 KLHL42 TNIP2 BTBD7 UBE2F MYSM1 RAB40B HECTD2 PLBD2 RNF19A ARMC5 SYVN1 TRIM33 PSMB2 HECTD3 GGA1 USPL1 LMO7 YOD1 BACH1 PSAPL1 SMURF2 USP17L11 CFLAR NACC2 KCTD18 UBXN2B POLK NEURL1 PSMC3IP RAB5C TRIM73 LRP2 DCLK1 PSMB7 PSMC4 LAMP3 SERPINA1 STK11IP TNIP3 USP17L13 SLC48A1 CALCOCO1 NAE1 RNF214 DLC1 BTBD18 PEBP4 LONRF3 HLTF ABTB1 USP45 RAC3 RFWD3 CTSC SIDT2 ANKRD13B ZSWIM2 NOS1 RNF148 DPP7 DPP4 BTBD8 MSL2 NFXL1 ADA RHOBTB2 RAD18 ZBTB3 BNIP1 ATP5F1B CTSW CDC16 MED8 LRBA OTUD6A RNF224 VPS39 FBXO25 LMTK3 RING1 RNF39 PNPLA7 ERCC8 NAAA LPL PRKN CLTB ZNF598 ZBTB49 ITFG2 RNF31 PRKCQ FGFR3 ATG2A PRKAB1 DNAJC5 SOCS2 USP17L18 TRIM21 KCTD14 RAB33B ASB13 ABRAXAS2 USP17L19 GNAI3 USP40 NPC1 UBL4A ARRB1 ELANE SIRT1 FBXO5 DCAF15 PCGF2 CACUL1 PSMD2 CAMKK2 NAPA VAMP7 VPS18 RNF17 USP10 NSMCE1 ABCC10 UBA2 SYT7 RNF6 MID1 DTX1 MTF2 FBXO34 TSPAN8 AP1G2 PSME1 ATG4A FBXO36 CBLL1 LNPEP NEDD4 NCKAP1 GTF2H2 CBLL2 MTOR RAF1 FBXW7 ITGA6 ZBTB4 RLIM MAPK1 MINDY2 CTRB1 ADA2 USP50 RAB2A ANXA11 CLU LNX2 FAU M6PR BAZ2B PEX3 HDAC6 SPOPL AP4M1 CX3CL1 SMPDL3A ANAPC5 CDKN2A SCEL ZNF451 BTD NSMCE3 SPNS1 ATP6V1C2 ENTPD4 GLB1 TRIM17 CD1E GJA1 UBAC2 ZBTB7B UBAP2 KMT2B ZNRF3 RNF123 MAP2K7 RNF40 TRIM2 SLC30A2 STAM GDAP2 TRAF6 UNC13D UIMC1 MYO18A UBE2G1 DNASE2 RNF182 UBE2A SNAP23 EIF4G1 MAP3K1 RUFY1 VPS33A KCNV2 MIB2 FNBP1 EIF2S1 RNF145 SGSH SPHK2 PHF3 HLA-DQA2 USP30 CTSL ATP13A2 FBXO33 PIK3C3 MAPK9 KCNV1 ENPP1 NSD3 CANX COMMD3 LHCGR VEGFA RCHY1 BRSK2 ZBTB42 ITCH BTRC FBXO39 OTUD7A KCTD13 EEF2 TRAF3IP2 SPOP USP8 ZBTB2 USP33 HACE1 DNASE1 G2E3 DRAM1 ASB12 AP1S2 PSME4 CYB561A3 BTBD2 SMPD1 PSMD1 RNF150 ATG9A RAB27A MLLT10 TOM1L1 USP48 USP20 KAT6A SLX4 TOPORS PSMA7 ATG10 USP17L10 USP13 TMEM9 ABCA3 UBE2W EIF2AK2 PEDS1 PRPF8 MUC6 PRICKLE2 ZFAND3 DNM2 BORCS5 BCL10 HGSNAT KCNS3 PPT2 KLHL8 KCNA6 RNASE6 UBA7 RNF169 KLHL23 LAMTOR5 VPS41 PSMD13 STAMBPL1 LAMTOR4 TRIM42 UBE2M KCNA5 IGF2R PDZRN4 AGA ZBTB35 AKT3 RNF19B STAM2 NAGPA TRIM69 MNAT1 BIRC6 PSMD14 RNF126 PHF20 SPHK1 UBXN1 PHF7 MAN2B1 CTBS GGH NDUFC2-KCTD14 ZBTB45 PCSK9 MARCHF7 HPSE RC3H1 RNF220 TRIM36 NEURL1B PSMD6 MARK4 COPS5 USP46 TRIM6 HLA-DMA GGA2 USP26 UBE3B SH3GLB1 ITGB1 VHL DDI2 KBTBD2 CDC20 TRIM11 LNX1 KLHL10 ATP6V1E1 RNF212 IRF2BPL BLOC1S1 HSPA8 FGB PIP4P2 UBE2Q1 WDR45B ZBTB39 RNF26 CTSF PELI3 ANAPC1 USP3 RRAGB WDR41 ASB7 ATF4 STARD3 TRIM39 PARP11 DEF8 TNFAIP3 CAMK1D FLOT1 PPT1 NACC1 PELI2 ANAPC10 CAPNS1 PHRF1 GBA1 HR DCAF11 STX17 OTUD5 ATIC HERPUD1 USP22 PSMA3 CD74 KCNA10 CD63 PSAP PNCK AP4S1 AP4B1 MCOLN3 RAC1 TXNDC5 STAMBP NFX1 TRIM28 ASS1 FAN1 OTUD1 SLC38A9 PLBD1 AP3M1 WRNIP1 TRIM68 FAM9B VPS33B TMEM63A RNF185 BAHD1 CHIT1 UBLCP1 RNF208 TAB3 ASB5 ZBTB46 CCZ1 BACH2 RAB14 PCGF6 FBXO27 UBE2H TNFSF10 UBE2K ASB16 HIC2 ANKUB1 PON2 WIPI1 LAMTOR2 FBXL19 TRIM13 CXCR4 FTH1 PSMC3 RNF8 RHOBTB1 RSF1 UBTD1 FBXL15 UBE2J1 GPR137B PHF23 SLC15A4 KCNE1 FEM1A PSMD7 UBE2V2 PIAS4 PSMB10 ZMYND11 SFTPD FEM1B USP54 FBXL20 CUL5 UBQLN2 CUBN ARIH2 RNASET2 FUCA2 MLC1 MARCHF10 CD68 ADAM8 RUBCN DTL KLHL6 PRPF19 STUB1 ZBTB16 RFPL4AL1 ATP6V0C NFKB1 TRIM54 DNAJB1 NAGA HERC1 NAF1 AKTIP LMBRD1 TFEB NPRL3 ZBTB48 ANKRD13A SLC11A2 NHLRC1 MKRN3 HLA-DOB USP53 ZFYVE19 KLHL20 KLHL28 UBE2E3 LRR1 CTSA EVA1A ATP6V1D AP3B2 ARSB FBXO8 KCNA7 PSMC6 USP49 DDIT3 TRIM67 LAMTOR3 CD46 TRIM16 COMMD7 BNIP3L MARCHF11 CISH HSP90AB1 CAMK2A WDR48 ASB2 NSMCE2 TRIM41 PSMA5 LRRC41 KLHL30 EPS15 DTX3L ATG4B ATP6V1C1 LIPA HGS ARL8B PGAP6 TSG101 RAMP2 FBXL4 FBXO3 IFITM3 USP42 ATG12 PRF1 UBE2T BAZ1B FBXO46 BTBD16 CDC34 MARCHF5 KBTBD8 RNF175 UBE2C CDC26 HYAL3 RNF167 SMURF1 UBE2S LAPTM5 LRSAM1 FBXL8 GOPC ARSA TPCN2 SLC31A1 UCHL5 MEFV RNF113B HECW2 DIRAS3 TRIP10 VCP ATG16L1 FBXL3 KLHL33 ZBTB7A HECTD1 ABTB2 RCBTB1 CDCA3 TRIM40 PDC CALML3 MEX3C BTBD1 ZBTB32 RAB5A PSMG1 OTUD7B HIF1A KCNC4 USP17L21 GNB4 TCIRG1 EPDR1 WDR59 SLC26A11 RNF43 COMMD3-BMI1 NSD2 HSPA5 RB1CC1 ATXN3 BFAR MIOS BLTP3A CTSD CALCRL VPS16 PIK3R4 OPTN CAPN10 ATP11A ANKFY1 LAPTM4B SIAH2 PEX2 KCND3 KLHL21 KLHL14 MARCHF8 MYC LTN1 MINDY1 PSEN2 SLC15A1 BTBD17 UBE3A COL6A1 FBXO24 CST7 JADE2 RSPRY1 AZU1 KCTD15 SENP2 KBTBD7 CUL2 PHF2 SH3RF1 FBXO6 CCZ1B IKBKG CTSK KIF2A KCNG4 TMEM97 AQP2 KCNG2 EIF5A LAPTM4A CPSF1 GAA CDKN1B AP1B1 DCAF12 UBE2L3 KCTD8 REV1 GM2A KCNS2 ZFPL1 GPLD1 TULP4 UNK RNF130 HECW1 PEX14 CD300C PML FADD PCGF3 MEX3A CALCOCO2 CAMK1 CAPN2 KBTBD6 FBXL22 NPC2 HLA-DQA1 USP14 ATRX TRIM49B EIF4EBP1 NAGLU CUL4A MINDY4B SNX16 ATP6V1G1 SIAE RPS6KB2 ATP6V0A1 FOXO3 TMEM74 ISL1 COMMD10 KLHL9 UBE3C KCTD9 CTNS WDSUB1 COMMD4 CCL18 SCAF11 TRIM58 KLHL26 KCTD21 TRIML1 TPP1 SGK3 RNASE1 PHF20L1 SH3KBP1 NOAZFP CHMP3 GRN RAB11A VPS28 NDFIP2 TRIM51 GRID2 HECTD4 MARCHF3 TRIP12 TNFRSF25 HLA-DRB1 DDI1 FZR1 RCBTB2 USP29 CLCN7 FBXO9 AKT1 MAP1LC3C PRSS16 SAR1A HUWE1 MMD USP21 RNF213 USP36 TPCN1 RPS27A ASB3 ZBTB1 KDM5D POLI CCNB1IP1 TRAIP FLCN LITAF SLC29A3 FBXO4 KCNE2 UBE2E1 AIRE UBE2V1 PLOD1 PHF6 DCAF4 BABAM2 UBFD1 ULK2 TRIM64B UBAC1 SUPT20H PEA15 PHF1 TRIM3 DPF2 PSMA4 RNF222 PSMC1 ZBTB6 ZMIZ1 ANAPC7 TSPAN1 KCTD16 KLHL3 ZBTB26 BRPF3 RC3H2 UBE2L6 TESK2 PRKAA2 RNF180 EDEM1 PELI1 KLHL27 ATP6V0A4 ZBTB33 USP34 UBE2D3 TBK1 PSMB1 ZBTB44 FBXO30 SOCS6 ZBED1 MAP1LC3B POLH BAK1 USP17L2 NUAK2 PHF5A SKP2 ZBTB5 ULK3 FBXO40 TRIM31 KBTBD3 OIT3 PSMB11 FNIP2 OTULINL HEXA RNF122 WDR24 GPR137 PRICKLE1 XIAP TNIP1 PLK3 HLA-DRA SNAPIN SLC15A3 BRCA1 GNAI1 TAB2 SLC2A8 GAPDH ATP6V1H FBXW8 MARK3 MYH1 ARK2C TPR NUAK1 PATZ1 MTMR8 VCPIP1 ASB9 FAS CHMP2B SLC35F6 PLA2G4E CP TRIM15 CTSZ SQSTM1 KCTD10 TRIM25 SIRT2 RMND5B VAMP8 IDS MPND RNF166 UFL1 CYLD SESN2 UBXN2A KBTBD11 USP17L15 TMUB2 DTX3 UBE4B USP15 CLCN6 KLHL31 RAB9A RNF44 MDM4 ZBTB7C CTSS FBXW11 SPPL2A BIN1 ZBTB9 ARL8A PINK1 AP3S2 DCAF5 RNF4 USP32 RNF10 CCL2 NEU4 RMND5A TP73 RBX1 KPTN FYCO1 AP3B1 CCR2 TMEM127 UBE2R2 TRAF4 RHEB UCK2 KMT2D PDZRN3 KDM2A TRIM6-TRIM34 PSMB5 RELA RAG1 SHPRH CD1B SPRTN GABARAPL1 ZNRF1 GLA CHMP4B SLC66A1 DCAF1 AP1M2 UBE2O PSMD4 KLHL4 UBR7 TRIM23 KCTD3 MINDY4 BARD1 PSMC2 ZFP91 TMEM106B HEXB HLA-DOA MAPK8IP1 USP4 VPS8 RNF133 RNF141 PSMD8 IRF2BP1 AREL1 ANAPC16 CBLC NEMF ASB4 CDC27 RNFT1 RILP TMEM175 KCTD7 PF4 BCL6B GUSB GGA3 IFI30 P2RX4 KCNA3 ATP6V0D2 SPG11 KCNB2 NFE2L2 SH3GL2 WIPI2 MARCHF4 OTULIN ANK3 BCL2 AMFR MUL1 RDH14 RNF146 PJA1 MINDY3 HPS4 ATG5 FAF1 KCNRG FBXO7 PSMB8 RNF139 CAMK2D RFPL3 FKBP1A PIAS3 TP63 CASP1 CHD5 PLB1 DEPDC5 NSD1 USP43 HDAC1 SMPD4 ZFTRAF1 USP11 WWP1 IBTK PSMD9 TRAF3 HLA-DPA1 RNF14 TRIM27 ADRM1 TNFAIP1 ZBTB43 USP5 RNF103 FBXO44 USP28 UBAP1 PSMD5 TRIM26 HERC5 EEA1 ATXN3L DCAF13 JADE1 FBXO38 TRIM72 ARNT KRTAP5-9 CHID1 ZNF185 COMMD1 RNF216 MCOLN2 KCNA2 CREG1 SLC17A5 PLEKHF1 PSMB4 KCTD11 TMEM129 LAMP2 KCNG3 ANAPC4 TMEM192 CASP4 FOS FBXO32 ABTB3 UCHL3 ABCA2 TRIM55 RAB40A DAPK2 NCCRP1 WDFY3 SGK2 PLA2G15 SERINC2 SPSB4 KCTD20 UBR5 TRIM5 PSMA6 DDB1 HERPUD2 CCL20 CTSV RAB40C RNF128 RUBCNL BIRC7 CDC23 OTUD3 KCNC1 KLHL5 CXCR2 PSMD10 AP3D1 ZBTB47 TSC1 VMA21 CST3 ANAPC15 MFSD8 ATG4D GPC3 RFPL1 FSD1L P2RY2 TRIM61 PSMB3 RTEL1 TRIM7 C2 LONRF2 UBE2U DNAJC13 ROCK1 USP12 LGALS3BP TRIM29 NUP62 UBE2I FBXO15 BAG6 TRIM63 UBR3 MLLT6 FBXL18 RNF215 GNPTAB KCNS1 TLR3 USP17L29 RAB9B RNF11 KDM2B BRCC3 JADE3 SULT1C2 RNF111 DCAF17 CTSE TRIM47 THBS1 IDUA PHF21A HPS1 FBXO21 GNPTG TSC2 RGS19 ABRAXAS1 CTSH E4F1 MARCHF9 LPXN USP16 SRC HLA-DQB1 FBXO48 SKP1 COP1 SOCS4 ENC1 FBXW2 RNF112 FBXL14 UBE2N RNFT2 UCHL1 EIF3H MDM2 TRIM32 SH3RF3 CCNF FKBP1B UBE4A BAP1 DCAF7 SHKBP1 SYTL4 ZBTB38 TRIM65 LONRF1 UVRAG DNAJB9 KLHL2 GPR155 KLHL11 ZNF547 USP9X RNF151 BTBD10 ELOA ZC3HC1 STX3 TRIM49 KIF15 SLC2A13 RNF115 FEM1C SIK2 CHD4 TRIML2 RAB24 UNC93B1 TP53INP2 LAMP1 ANAPC13 FOXO1 ZFAND4 HRC PSMB9 AUP1 UBE2D1 RNF149 RNF25 CLTCL1 KLHL12 KIF5B SYTL3 NLRC4 KLHL24 HARBI1 RB1 KLHL41 BRAP MGRN1 UBA5 VASN ENPEP SLC49A4 RNF168 RAB7A HYAL2 BCL2L1 NPRL2 SPACA3 BAZ1A SLC36A1 BAX P4HB USP2 ARIH1 DAGLB FBXL13 MON1B MMP13 ZFYVE26 FBXW10 PJA2 KCNB1 TAX1BP1 TOM1 UHRF2 ZBTB24 NLRC5 WDTC1 PHF14 ABCA5 CD1D WDR11 PRCP DCAF6 CCIN NEURL4 IKBKE CAND2 RNF217 RNF114 NBR1 RAB1A KCMF1 TRIM71 KLHL35 GOT1 ZFAND6 PRICKLE4 RRAGC USP9Y NAPG RHOBTB3 ATG13 UBR1 SNRK ATG14 ZFAND5 KDM1B PEDS1-UBE2V1 ZBTB40 ASB11 SPSB1 NKX2-3 MCOLN1 FBXL17 MBTPS2 GZF1 RANBP2 TRAF5 ATG3 IL24 CASP8 ATP6V0B VAMP3 LGMN UBE2Q2 RAD23A RNF170 TRIM4 CASP3 SLC44A2 VPS35 USP18 RNF125 MANBA PHF21B ALG13 FKBP1C PSMB6 TRAF7 DOC2A RNF20 LZTR1 GABARAP KCNA4 ANPEP USP7 PAAF1 ANAPC2 OBI1 ZNF280B RABGEF1 ZMIZ2 ATG2B NDFIP1 FBXO42 UBL3 UBA52 RBBP6 EIF3F AP1S1 USP35 KLHL18 LDLR ATP6V1B1 SAE1 ATG9B JOSD2 OTUB1 ATG16L2 ZFYVE1 RNF121 SOCS5 RNF183 SPSB3 LAMTOR1 KLHL7 RBCK1 HERC3 ARSG STX8 PHLDB2 MYO7A TRIM64C CLN5 ZNRF2 USP17L20 KLHL34 ZBTB18 PTK6 RAMP3 BIRC3 ZRANB1 FBXO11 AKT2 COMMD9 USP44 TRPC4AP PRKAA1 FBXO45 ABCB9 RNF186 BRPF1 CBL PI4K2A THOC5 SCPEP1 TTC3 FBXL12 NCSTN PTEN KLHL1 RNASE2 UFC1 TMEM92 TRIM74 PHF8 DAPK1 UBE2J2 GALC TCAF2 ALDOB TRIM45 MLST8 PSME3 GTF2H2C HERC2 NAPSA ASB17 FBXO10 KLHL32 RNF135 PTGDS SPSB2 PSMD12 UBR4 ASB18 TRIM60 NDUFA3 KLHL15 PPIL2 CAND1 UBOX5 OCA2 ZNRF4 RFPL4B RFPL4A STK33 ATP6V0D1 PHF10 HIC1 ARF1 BIRC2 VPS11 AP3M2 KCNC3 CTSO FANCL KDM7A RAB40AL BAG3 TRIM43 GNB1 NOSIP WSB1 KBTBD13 BECN1 EGFR MAPK3 KLHL29 SLC37A3 ZBTB12 RNF181 ERO1A HSPB8 NRG1 RNF138 HLA-DPB1 ASB15 PEX10 RNF32 EIF2AK3 ST13 MEX3B DCST1 OTUD6B BTBD9 TRAF2 VAMP4 MYNN PIP4P1 COMMD6 CTSB CUL3 ULK1 BIRC5 RNF41 ADRB2 FBXO41 ZBTB34 FBXW12 VPS4B NSFL1C STXBP2 FBH1 CRBN SLC39A4 PPP1R11 SARS2 ATG4C COA7 DZIP3 GRID1 FBXO22 DCUN1D4 TRIM34 SUMF1 CBLB SCARB1 CNOT4 WDR45 GPR143 ZBTB10 UBE3D MARCHF1 MFSD1 KCTD6 ATP6V1F CAT RFFL FBXO17 TRIM56 UBE2NL TM9SF1 PRTN3 DRAM2 ATP6V1B2 RNF223 MFSD12 PIKFYVE CUL9 RNF7 CAPN1 UBE2E2 USP19 TRIM35 GNS ECE1 ARSD PLD3 VGLL2 STK11 RPS6KB1 FUCA1 PCYOX1 TCAF1 ASAH1 NRG2 UBE2D2 SCARB2 NEURL2 EEF2K USP25 CLTA USP1 DTX2 FAF2 ACP5 FBXO31 PPP1R15A PRKCD PIAS2 HYAL1 RFPL2 CRY1 ASB6 GNA11 PRKAR1A RHBDD1 IFNG UNKL RNF34 GMCL1 CTSG DCUN1D1 CBX4 LGR6 NAMPT STX7 RPTOR CLN3 TRIM14 PEX12 TRIM22 USP17L5 INTS12 AP3S1 RRAGD IKBKB DCUN1D2 MAPK8 AP1M1 RACK1 RNF207 BAG1 ASB10 KCTD19 IRGM BID TRIM49C GC MID2 MAP1LC3B2 WSB2 APOL1 UBE2B BRSK1 FBXL6 KBTBD4 MARK2 POMP MYL11 ELOC ITGA3 KLHL22 UEVLD NPPA FBXO2 PAN2 USP27X KLHL25 UBQLN1 KCND2 AP5Z1 PCGF1 FBXL2 DCAF8 UBXN7 ELOB TRIM46 DNASE2B RNF113A UBR2 FAM20C TRIM9 PHF19 MYH13 GNAQ KLHL36 SOCS1 KCTD17 KCTD4 GIMAP5 OTUB2 TUSC1 VPS36 PSMG2 ECPAS WWP2 RNF38 BNIP3 NEU1 BCL6 RNF187 CPVL TYR CUL4B USP37 KCNF1 TRIM62 CDKN1A DCLK2 ITM2C SF3B3 PLD1 TRIM77 RNF152 MARCHF6 DDB2 HERC4 KEAP1 MARK1 KLHL38 USP51 FBXW9 SORT1 PSMC5 MIB1 CD164 ATP11C TRIM24 ZBTB37 PDIA3 MKRN2 COPS6 UBA1 KCNA1 NRG3 AHNAK ASB14 TRIM37 TRIM59 SHARPIN OTUD4 ITPR1 PSMA2 LTF USP6 ITGB4 UBXN11 ZBTB41 SIAH1 SZT2 PAX2 RNF13 STK36 ZNF592 PSMA1 TMUB1 RNF144B USP47 ATF6 TFE3 MYCBP2 AMBRA1 MAP1LC3A STARD3NL UFD1 KDM5B KDM5C TLR9 PDGFRB PLK4 SLC11A1 ANAPC11 HAUS7 DNAJC6 PSMG3 VMP1 ANKIB1 GALNS MEAK7 COMMD2 IL4I1 CRHBP KLHL13 FBXW5 PSMD11 GNAI2 ZUP1 HCK ZBTB11 SGK1 PSME2 RNF2 CAMK2B TRIM48 FNIP1 USP31 JOSD1 UBE2G2 MANF TRIM10 FBXO43 IVNS1ABP CCKAR DPF1 DCUN1D3 ANKRD27 KCNG1 UBL5 HLA-DRB5 ARMC8 PARP1 ZBTB22 RNF5 FBXL7 OSTM1 UBTD2 PRDX6 MYLIP GABARAPL2 GNB2 USP24 TMBIM1 KLHL17 PLAA GAN ZBTB20 ECT2L USP39 PRICKLE3 SOCS3 RRAGA CUL1 ATG7 STS TIAL1 MKRN1 KMT2C AP1S3 KCTD12 UBA3 ZBTB21 PSEN1 NSF AP1G1 UBE2QL1 TRIM50 CHFR PSMF1 LRP1 CXXC1 RNF24 KCTD2 PSMA8 NPLOC4 FLOT2 UBE2D4 KCTD1 USP17L23 PHF13 RAD23B DCUN1D5 VMA22 ERBB2 PHF11 TP53 COMMD5 FBXL5 MPO BTBD3 FBXL16 DCAF10 ACP2 ATP6V1A ASB8 MARCHF2 RNF157 FASLG PLA2G4F FBXO28 PSMG4 DPF3 CUEDC2 HLA-DMB USP17L17 EGF CGRRF1 TRIM38 UBA6 ACP3 FBXO16 GPR75-ASB3 ZBTB17 HERC6 ASB1 RAPSN DCAF16 TRIM8 FBXO47 TLR7 BMI1 FBXW4 PHF12 TRIM39-RPP21 CAMK2G MTMR14 KIAA1586 DTX4 PCGF5 ATP6V0A2 CLTC SOCS7 ATP6AP1 SH3RF2 PSMD3 SFTPB MAEA ZBTB25 CUL7 KCND1 SMCR8 KCTD5 PELP1 CPQ AP4E1 OR8B8 PIAS1 TRIM52 RNF144A ERN1 UBE2Z USP38 COMMD8 CAMK1G KLHL40 NEDD4L SRGN
Column: media-3.xlsx-Control-Symbol

Paper: PMC10515913 (part 2 of 6)
